Gene lists read by software from the paper's tables and supplementary files (Rummagene). Names were converted to human gene symbols, whatever the organism studied; row order is not kept.

Genes (712): AATF, ABL1, ACAA2, ACKR3, ACVR1, ACVR1B, ADD1, ADORA1, AEN, AGT, AGTR2, AIFM1, AIFM3, AKT1, AKT2, AKT3, ANKH, ANXA1, ANXA6, APAF1, APP, APPL1, AR, ARHGEF2, ARL6IP5, ARMC10, ARRB2, ASAH2, ATF3, ATF4, ATM, ATP2A1, ATP2A3, ATP5IF1, AVP, AVPR1A, BAD, BAG3, BAG5, BAG6, BAK1, BAX, BBC3, BCAP31, BCL10, BCL2, BCL2A1, BCL2L1, BCL2L10, BCL2L11, BCL2L12, BCL2L14, BCL2L2, BCL3, BCLAF1, BDKRB2, BDNF, BECN1, BGN, BID, BIK, BIRC2, BIRC3, BIRC6, BLOC1S2, BMF, BMP2, BMP4, BMP5, BMPR1B, BNIP3, BNIP3L, BOK, BRCA1, BRCA2, BRSK2, BTG2, BTG3, BTK, CAAP1, CAPN1, CAPN2, CASP1, CASP10, CASP12, CASP2, CASP3, CASP4, CASP5, CASP6, CASP7, CASP8, CASP8AP2, CASP9, CAV1, CCAR2, CCK, CCNA1, CCND1, CCND2, CD14, CD2, CD24, CD27, CD28, CD38, CD3E, CD44, CD5, CD69, CD70, CD74, CDC25B, CDIP1, CDK2, CDKN1A, CDKN1B, CDKN2D, CEBPB, CFLAR, CHAC1, CHCHD10, CHEK2, CHP1, CHP2, CHUK, CIB1, CIDEB, CLU, COA8, COL2A1, CRADD, CREB3, CREB3L1, CREBBP, CRH, CRIP1, CSF2, CSF2RB, CSNK2A1, CSNK2A2, CTH, CTNNA1, CTNNB1, CTSC, CTTN, CUL1, CUL2, CUL3, CUL4A, CUL5, CX3CL1, CX3CR1, CXCL12, CYCS, CYLD, CYP1B1, DAB2IP, DAP, DAP3, DAPK1, DAPK2, DAPK3, DAPL1, DAXX, DBH, DCC, DCN, DDIAS, DDIT3, DDIT4, DDX3X, DDX47, DDX5, DEDD, DEDD2, DELE1, DEPTOR, DFFA, DFFB, DIABLO, DIDO1, DNAJA1, DNAJC10, DNAJC3, DNM1L, DPF2, DPYD, DYRK2, E2F1, E2F2, EBP, EDA2R, EGR3, EIF2AK3, ELL3, EMP1, ENDOD1, ENDOG, ENO1, ENO2, EP300, EPHA2, EPO, ERBB2, ERBB3, ERCC6, EREG, ERN1, ERN2, ERO1A, ERP29, ETF1, EXOG, EYA1, EYA2, EYA3, EYA4, F2, F2R, FADD, FAF1, FAIM, FAIM2, FAM162A, FAS, FASLG, FASTK, FBH1, FBXW7, FDXR, FEM1B, FEZ1, FGA, FGB, FGF10, FGFR1, FGFR3, FGG, FHIT, FIGNL1, FIS1, FNIP2, FXN, FYN, FZD9, G0S2, GABARAP, GADD45A, GADD45B, GATA1, GATA4, GCH1, GCLM, GDNF, GFRAL, GGCT, GHITM, GNA15, GNAI2, GNAI3, GPER1, GPX1, GPX3, GPX4, GRINA, GSDME, GSK3A, GSK3B, GSKIP, GSN, GSR, GSTM1, GSTP1, GUCY2D, GZMB, H1-0, HDAC1, HERPUD1, HGF, HIC1, HIF1A, HINT1, HIP1, HIP1R, HIPK1, HIPK2, HMGB2, HMOX1, HNRNPK, HRAS, HRK, HSPA1A, HSPA1B, HSPB1, HTRA2, HTT, HYAL2, HYOU1, ICAM1, IER3, IFI16, IFI27, IFI27L1, IFI27L2, IFI6, IFITM3, IFNB1, IFNG, IFNGR1, IGF1, IGF2R, IGFBP6, IKBKB, IKBKE, IKBKG, IL12A, IL18, IL19, IL1A, IL1B, IL1R1, IL1RAP, IL2, IL20RA, IL3, IL33, IL3RA, IL4, IL6, IL6R, IL7, INCA1, ING2, ING5, INHBA, INHBB, INS, IRAK1, IRAK2, IRAK3, IRAK4, IRF1, ISG20, ITGA6, ITGAM, ITGAV, ITM2C, ITPR1, ITPRIP, IVNS1ABP, JAK2, JMY, JUN, KDM1A, KITLG, KRT18, KRT8, LCK, LEF1, LGALS12, LGALS3, LMNA, LRRK2, LTBR, LUM, LY96, MADD, MAEL, MAGEA3, MAP2K5, MAP3K14, MAP3K5, MAPK7, MAPK8, MAPK8IP1, MAPK8IP2, MAPK9, MARCHF7, MAZ, MCL1, MDM2, MELK, MFF, MGMT, MIF, MKNK2, MLH1, MLLT11, MMP2, MMP9, MNT, MOAP1, MPV17L, MSH2, MSH6, MSX1, MUC1, MUL1, MYBBP1A, MYD88, NACC2, NANOS3, NBN, NCK1, NCK2, NDUFA13, NDUFS3, NEDD9, NEFH, NFATC4, NFE2L2, NFKB1, NFKBIA, NGF, NGFR, NHERF1, NKX3-1, NLE1, NME5, NMT1, NOC2L, NOG, NOL3, NONO, NOS3, NOX1, NR4A2, NTRK1, NUPR1, OPA1, P2RX4, P2RX7, P4HB, PAK1, PAK2, PAK5, PARK7, PARP1, PARP2, PAWR, PCGF2, PDCD10, PDCD4, PDCD5, PDCD6, PDGFRB, PDIA3, PDK1, PDK2, PDPK1, PDX1, PEA15, PELI3, PERP, PF4, PHIP, PHLDA3, PIAS4, PIDD1, PIH1D1, PIK3CA, PIK3CB, PIK3CD, PIK3CG, PIK3R1, PIK3R2, PIK3R3, PIK3R5, PINK1, PLAGL2, PLAT, PLAUR, PLCB2, PLEKHF1, PLPPR4, PLSCR3, PMAIP1, PML, POLB, POU4F1, POU4F2, PPARD, PPIA, PPIF, PPM1F, PPP1CA, PPP1R13B, PPP1R15A, PPP2R1B, PPP2R5B, PPP3CA, PPP3CB, PPP3CC, PPP3R1, PPP3R2, PPT1, PRDX2, PRELID1, PRF1, PRKACA, PRKACB, PRKACG, PRKAR1A, PRKAR1B, PRKAR2A, PRKAR2B, PRKCA, PRKCD, PRKDC, PRKN, PRKRA, PRKX, PRODH, PSEN1, PSEN2, PSMD10, PSME3, PTEN, PTGIS, PTH, PTK2, PTPMT1, PTPN1, PTPN2, PTPRC, PTTG1IP, PYCARD, QARS1, RACK1, RAF1, RARA, RB1, RB1CC1, RBCK1, RELA, RET, RETSAT, RFFL, RHOB, RHOT1, RHOT2, RIPK1, RIPK3, RNASEL, RNF183, RNF186, RNF34, RNF41, ROCK1, RPL11, RPL26, RPS27L, RPS3, RPS6KB1, RPS7, RRP8, RTKN2, RTL10, S100A8, S100A9, SAT1, SATB1, SC5D, SCG2, SCN2A, SCRT2, SELENOK, SELENOS, SENP1, SEPTIN4, SERINC3, SERPINE1, SFN, SFPQ, SFRP1, SFRP2, SGMS1, SGPL1, SGPP1, SH3RF1, SHH, SHISA5, SIAH1, SIAH2, SIRT1, SIVA1, SKIL, SLC20A1, SLC25A5, SLC35F6, SMAD3, SMAD7, SNAI1, SNAI2, SNW1, SOD1, SOD2, SORT1, SP100, SPTAN1, SQSTM1, SRC, SRPX, SST, SSTR3, STK11, STK24, STK25, STK3, STK4, STRADB, STX4, STYXL1, SYVN1, TAF9, TAF9B, TAP1, TCF7L2, TERT, TFDP1, TFDP2, TFPT, TGFB1, TGFB2, TGFBR1, TGFBR3, THBS1, TICAM1, TICAM2, TIMM50, TIMP1, TIMP2, TIMP3, TLR3, TLR4, TM2D1, TMBIM1, TMBIM6, TMC8, TMEM102, TMEM109, TMEM117, TMEM14A, TMEM161A, TNF, TNFAIP3, TNFRSF10A, TNFRSF10B, TNFRSF10C, TNFRSF10D, TNFRSF12A, TNFRSF1A, TNFRSF1B, TNFRSF25, TNFSF10, TNFSF12, TOP2A, TOPORS, TP53, TP53BP2, TP63, TP73, TPD52L1, TPT1, TRADD, TRAF1, TRAF2, TRAF7, TRAP1, TRIAP1, TRIB3, TRIM32, TRIM39, TSPO, TXNDC12, TXNIP, TYROBP, UACA, UBB, UBE2K, UBE4B, UBQLN1, UMOD, UNC5B, URI1, USP28, USP47, VDAC2, VNN1, WDR35, WEE1, WNT4, WWOX, XBP1, XIAP, YAP1, YBX3, YWHAB, YWHAE, YWHAG, YWHAH, YWHAQ, YWHAZ, ZC3HC1, ZDHHC3, ZMYND11, ZNF205, ZNF385A, ZNF385B, ZNF622, ZSWIM2
Column: 40364_2026_1049_MOESM5_ESM.xlsx-Table_S1-Supplementary_Table_S1_Gene_sets_of_the_31_cell_death_modalities_analyzed_in_this_study

Genes (52): AIM2, BAK1, BAX, CASP1, CASP3, CASP4, CASP5, CASP6, CASP8, CASP9, CHMP2A, CHMP2B, CHMP3, CHMP4A, CHMP4B, CHMP4C, CHMP6, CHMP7, CYCS, ELANE, GPX4, GSDMA, GSDMB, GSDMC, GSDMD, GSDME, GZMA, GZMB, HMGB1, IL18, IL1A, IL1B, IL6, IRF1, IRF2, NLRC4, NLRP1, NLRP2, NLRP3, NLRP6, NLRP7, NOD1, NOD2, PJVK, PLCG1, PRKACA, PYCARD, SCAF11, TIRAP, TNF, TP53, TP63
Column: 40364_2026_1049_MOESM5_ESM.xlsx-Table_S1-Unnamed_1

Genes (504): ABCC1, ABCC5, ABHD12, ACACA, ACADSB, ACO1, ACOT1, ACSF2, ACSL1, ACSL3, ACSL4, ACSL5, ACSL6, ACVR1B, ADAM23, ADAMTS13, ADIPOQ, AEBP2, AGPAT3, AGPS, AHCY, AIFM2, AKR1C1, AKR1C2, AKR1C3, AKT1S1, ALB, ALDH3A2, ALOX12, ALOX12B, ALOX15, ALOX15B, ALOX5, ALOXE3, AMN, ANGPTL7, ANO6, AQP3, AQP5, AQP8, AR, ARF6, ARRDC3, ASAH2, ASNS, ATF2, ATF3, ATF4, ATG13, ATG16L1, ATG3, ATG4D, ATG5, ATG7, ATM, ATP5MC3, ATP6V1G2, AURKA, BACH1, BAP1, BCAT2, BECN1, BEX1, BID, BMAL1, BNIP3, BRD2, BRD3, BRD4, BRD7, BRDT, BRPF1, CA9, CAMKK2, CAPG, CARS1, CAV1, CBR1, CBS, CCDC6, CD44, CD82, CDC25A, CDCA3, CDH1, CDKN1A, CDKN2A, CDO1, CEBPG, CFL1, CGAS, CHAC1, CHMP1A, CHMP5, CHMP6, CHP1, CIRBP, CISD1, CISD2, CISD3, CLTRN, COPZ1, COX4I2, CP, CPEB1, CREB1, CREB3, CREB5, CRYAB, CS, CTSB, CXCL2, CYB5R1, CYBB, CYGB, CYP4F8, DAZAP1, DCAF7, DDIT3, DDIT4, DDR2, DECR1, DHODH, DLD, DNAJB6, DPEP1, DPP4, DRD4, DRD5, DUOX1, DUOX2, DUSP1, ECH1, EGFR, EGLN2, EGR1, EIF2AK4, EIF2S1, ELAVL1, ELOVL5, EMC2, ENO3, ENPP2, EPAS1, ETV4, EZH2, FABP4, FADS1, FADS2, FANCD2, FAR1, FBXW7, FDFT1, FGF21, FH, FLT3, FNDC5, FOXO4, FTH1, FTL, FTMT, FURIN, FXN, FZD7, G6PD, GABARAPL1, GABARAPL2, GABPB1, GALNT14, GCH1, GCLC, GCLM, GDF15, GJA1, GLRX5, GLS2, GOT1, GPAT4, GPT2, GPX2, GPX4, GRIA3, GSK3B, GSS, GSTM1, GSTZ1, HAMP, HBA1, HCAR1, HDDC3, HELLS, HERPUD1, HIC1, HIF1A, HILPDA, HMGB1, HMGCR, HMOX1, HNF4A, HRAS, HSBP1, HSD17B11, HSF1, HSPA5, HSPB1, IDH1, IDH2, IDO1, IFNA1, IFNA10, IFNA13, IFNA14, IFNA16, IFNA17, IFNA2, IFNA21, IFNA4, IFNA5, IFNA6, IFNA7, IFNA8, IFNG, IL1B, IL33, IL6, INTS2, IREB2, ISCU, JDP2, JUN, KDM3B, KDM4A, KDM5A, KDM5C, KDM6B, KEAP1, KIF20A, KLF2, KLHDC3, KLHL24, KMT2D, KRAS, LAMP2, LCE2C, LCN2, LGMN, LIFR, LIG3, LONP1, LPCAT3, LPIN1, LRRFIP1, LURAP1L, LYRM1, MAFG, MAP1LC3A, MAP1LC3B, MAP1LC3C, MAP3K11, MAP3K14, MAP3K5, MAPK1, MAPK14, MAPK3, MAPK8, MAPK9, MAPKAP1, MARCHF5, MDM2, MDM4, MEF2C, METTL14, MFN2, MGST1, MIB1, MIB2, MICU1, MIOX, MLLT1, MLST8, MMD, MMP13, MPC1, MS4A15, MT1G, MT3, MTCH1, MTDH, MTF1, MTOR, MUC1, MYB, MYCN, NCF2, NCOA3, NCOA4, NDRG1, NEDD4, NEDD4L, NF2, NFE2L2, NFS1, NGB, NNMT, NOS2, NOX1, NOX3, NOX4, NOX5, NQO1, NR1D1, NR1D2, NR4A1, NR5A2, NRAS, NT5DC2, NUPR1, OSBPL9, OTUB1, OXSR1, P4HB, PANX1, PANX2, PAQR3, PARK7, PARP1, PARP10, PARP11, PARP12, PARP14, PARP15, PARP16, PARP2, PARP3, PARP4, PARP6, PARP8, PARP9, PCBP1, PCBP2, PCK2, PDK4, PDSS2, PEBP1, PEDS1, PEX10, PEX12, PEX2, PEX3, PEX6, PGD, PGRMC1, PHF21A, PHKG2, PIEZO1, PIK3CA, PIR, PLA2G6, PLIN2, PLIN4, PML, POM121L12, POR, PPARA, PPARD, PPARG, PPP1R13L, PRDX1, PRDX6, PRKAA1, PRKAA2, PRKCA, PRNP, PROK2, PROM2, PRR5, PSAT1, PTEN, PTGS2, PTPN18, PTPN6, QSOX1, RARRES2, RB1, RBMS1, RELA, RGS4, RICTOR, RIPK1, RPL8, RPTOR, RRM2, SAT1, SAT2, SCD, SCP2, SELENOS, SENP1, SESN2, SETD1B, SIAH2, SIRT1, SIRT2, SIRT3, SIRT6, SLC11A2, SLC16A1, SLC1A4, SLC1A5, SLC25A28, SLC2A1, SLC2A12, SLC2A14, SLC2A3, SLC2A6, SLC2A8, SLC38A1, SLC39A14, SLC39A7, SLC39A8, SLC3A2, SLC40A1, SLC7A11, SLC7A5, SMAD7, SMG9, SMPD1, SNCA, SNX4, SNX5, SOCS1, SOX2, SP1, SQLE, SQSTM1, SRC, SREBF1, SREBF2, SRSF9, SRXN1, STAT3, STEAP3, STING1, STK11, STMN1, SUV39H1, TAFAZZIN, TBK1, TERT, TF, TFAM, TFAP2A, TFAP2C, TFR2, TFRC, TGFB1, TGFBR1, TIMM9, TIMP1, TLR4, TMBIM4, TMSB4X, TMSB4Y, TNFAIP3, TOR2A, TP53, TP63, TRIB2, TRIB3, TRIM21, TRIM26, TRIM46, TSC1, TSC22D3, TTPA, TUBE1, TXN, TXNIP, TXNRD1, TYRO3, UBC, ULK1, ULK2, USP11, USP35, USP7, VCP, VDAC2, VDAC3, VDR, VEGFA, VLDLR, WIPI1, WIPI2, WWTR1, XBP1, YAP1, YTHDC2, YWHAE, YY1AP1, ZEB1, ZFP36, ZFP69B, ZNF419
Column: 40364_2026_1049_MOESM5_ESM.xlsx-Table_S1-Unnamed_2

Genes (512): ABL1, ABL2, ACER2, ADRA1A, ADRB2, AKT1, AMBRA1, APOL1, ARNT, ARSA, ARSB, ATF4, ATF6, ATG10, ATG101, ATG12, ATG13, ATG14, ATG16L1, ATG16L2, ATG2A, ATG2B, ATG3, ATG4A, ATG4B, ATG4C, ATG4D, ATG5, ATG7, ATG9A, ATG9B, ATIC, ATM, ATP13A2, ATP6V0A1, ATP6V0A2, ATP6V0B, ATP6V0C, ATP6V0D1, ATP6V0D2, ATP6V0E1, ATP6V0E2, ATP6V1A, ATP6V1B1, ATP6V1B2, ATP6V1C1, ATP6V1C2, ATP6V1D, ATP6V1E1, ATP6V1E2, ATP6V1G1, ATP6V1G2, ATP6V1H, AUP1, BAD, BAG1, BAG3, BAK1, BAX, BCL2, BCL2L1, BCL2L11, BECN1, BID, BIRC5, BIRC6, BMF, BNIP1, BNIP3, BNIP3L, BOK, C9orf72, CALCOCO2, CAMKK2, CANX, CAPN1, CAPN10, CAPN2, CAPNS1, CASP1, CASP3, CASP4, CASP8, CCL2, CCR2, CD46, CDC37, CDK5, CDK5R1, CDKN1A, CDKN1B, CDKN2A, CFLAR, CHMP2B, CHMP4A, CHMP4B, CISD2, CLEC16A, CLN3, CLU, CPTP, CSNK2A2, CTSA, CTSB, CTSD, CTSL, CTTN, CX3CL1, CXCR4, DAP, DAPK1, DAPK2, DAPK3, DAPL1, DCN, DDIT3, DDRGK1, DEPDC5, DEPP1, DHRSX, DIRAS3, DLC1, DNAJB1, DNAJB9, DNM1L, DRAM1, DRAM2, EDEM1, EEF1A1, EEF1A2, EEF2, EEF2K, EGFR, EIF2AK2, EIF2AK3, EIF2AK4, EIF2S1, EIF4EBP1, EIF4G1, EIF4G2, ELAPOR1, EP300, EPM2A, ERBB2, ERCC4, ERN1, ERO1A, EXOC1, EXOC4, EXOC7, EXOC8, FADD, FAS, FBXL2, FBXO7, FBXW7, FEZ1, FEZ2, FKBP1A, FKBP1B, FLCN, FOS, FOXK1, FOXK2, FOXO1, FOXO3, FTH1, FTL, FYCO1, FZD5, GAA, GABARAP, GABARAPL1, GABARAPL2, GAPDH, GATA4, GBA1, GFAP, GNAI3, GOLGA2, GOPC, GPR137, GPR137B, GPSM1, GRID1, GRID2, GSK3A, GSK3B, HAX1, HDAC1, HDAC6, HERC1, HGF, HGS, HIF1A, HMGB1, HMOX1, HSP90AA1, HSP90AB1, HSPA5, HSPA8, HSPB1, HSPB8, HTR2B, HTRA2, HTT, HUWE1, IFI16, IFNG, IKBKB, IKBKE, IKBKG, IL10, IL10RA, IL24, IL4, IRGM, ITGA3, ITGA6, ITGB1, ITGB4, ITPR1, KAT5, KAT8, KDM4A, KDR, KEAP1, KIF25, KIF5B, KLHL22, KLHL24, KLHL3, LACRT, LAMP1, LAMP2, LAMP3, LAMTOR1, LAMTOR2, LAMTOR3, LAMTOR4, LAMTOR5, LARP1, LEP, LEPR, LGALS8, LRRK2, LRSAM1, LZTS1, MAP1LC3A, MAP1LC3B, MAP1LC3C, MAP2K7, MAP3K7, MAPK1, MAPK15, MAPK3, MAPK8, MAPK8IP1, MAPK9, MAPT, MBTPS2, MCL1, MEFV, MET, MFN2, MFSD8, MID2, MLST8, MT3, MTCL1, MTCL2, MTCL3, MTDH, MTM1, MTMR14, MTMR3, MTMR4, MTMR8, MTMR9, MTOR, MYC, NAF1, NAMPT, NBR1, NCKAP1, NCOA4, NEDD4, NFE2L2, NFKB1, NKX2-3, NLRC4, NLRP6, NOD1, NOD2, NPC1, NPRL2, NRBP2, NRG1, NRG2, NRG3, NUPR1, OPTN, ORMDL3, OSBPL7, P4HB, PAFAH1B2, PARK7, PARP1, PEA15, PELP1, PEX14, PEX3, PHB2, PHF23, PIK3C2A, PIK3C3, PIK3CA, PIK3CB, PIK3R2, PIK3R4, PIM2, PINK1, PIP4K2A, PIP4K2B, PIP4K2C, PJVK, PLEKHF1, PLK2, PLK3, POLDIP2, PPP1R15A, PRKAA1, PRKAA2, PRKAB1, PRKAB2, PRKACA, PRKAG1, PRKAG2, PRKAG3, PRKAR1A, PRKCD, PRKCQ, PRKD1, PRKN, PSAP, PTEN, PTK6, PTPN22, PYCARD, QSOX1, RAB11A, RAB1A, RAB24, RAB33B, RAB39B, RAB3GAP1, RAB3GAP2, RAB5A, RAB7A, RAB8A, RAC1, RACK1, RAF1, RALB, RASIP1, RB1, RB1CC1, RELA, RETREG1, RETREG3, RGS19, RHEB, RIPK2, RMC1, RNF152, RNF41, RNF5, ROCK1, RPS6KB1, RPTOR, RRAGA, RRAGB, RRAGC, RRAGD, RUBCN, RUFY4, SAR1A, SCFD1, SCOC, SEC22B, SERPINA1, SESN1, SESN2, SESN3, SH3BP4, SH3GLB1, SIRT1, SIRT2, SLC38A9, SMCR8, SMG1, SNCA, SNRNP70, SNX32, SNX5, SNX6, SPHK1, SPNS1, SPTLC1, SPTLC2, SQSTM1, SREBF1, SREBF2, ST13, STAT3, STBD1, STING1, STK11, STUB1, SUPT20H, SUPT5H, SVIP, SYNPO2, TAB2, TAB3, TBC1D14, TBC1D25, TBK1, TEX264, TFEB, TICAM1, TIGAR, TLK2, TM9SF1, TMEM150A, TMEM150B, TMEM150C, TMEM39A, TMEM39B, TMEM59, TMEM74, TNFSF10, TOMM7, TP53, TP53INP1, TP53INP2, TP63, TP73, TPCN1, TPCN2, TREM2, TRIB3, TRIM13, TRIM14, TRIM21, TRIM22, TRIM27, TRIM34, TRIM38, TRIM5, TRIM6, TRIM65, TRIM68, TRIM8, TRIML1, TRIML2, TSC1, TSC2, TSPO, TUSC1, UBA5, UBQLN1, UBQLN2, UBQLN4, UCHL1, UFC1, UFL1, UFM1, ULK1, ULK2, ULK3, USP10, USP13, USP30, USP33, USP36, UVRAG, VAMP3, VAMP7, VDAC1, VEGFA, VMP1, VPS13C, VPS13D, VPS26A, VPS26B, VPS35, WAC, WASHC1, WDFY3, WDR24, WDR41, WDR45, WDR45B, WDR6, WDR81, WIPI1, WIPI2, ZC3H12A, ZFYVE1, ZKSCAN3, ZMPSTE24
Column: 40364_2026_1049_MOESM5_ESM.xlsx-Table_S1-Unnamed_3

Genes (141): AIFM1, ALK, ALOX15, APP, ATRX, AXL, BACH2, BAX, BCL2, BCL2L11, BID, BIRC2, BIRC3, BNIP3, BRAF, CAMK2B, CAPN1, CAPN2, CASP1, CASP8, CD40, CDKN2A, CFLAR, CHMP1A, CHMP2A, CHMP2B, CHMP3, CHMP4A, CHMP4B, CHMP4C, CHMP5, CHMP6, CHMP7, CYBB, CYLD, DIABLO, DNM1L, DNMT1, EGFR, EIF2AK2, FADD, FAF1, FAS, FASLG, FLT3, FTH1, FTL, GATA3, GLUD1, GLUD2, HAT1, HDAC9, HMGB1, HSP90AA1, HSPA4, ID1, IDH1, IDH2, IFNAR1, IFNAR2, IFNB1, IFNG, IFNGR1, IFNGR2, IL1A, IL1B, IL33, IPMK, IRF9, ITPK1, JAK1, JAK2, JAK3, KLF9, LEF1, MAP3K7, MAPK8, MLKL, MPG, MYC, MYCN, NLRP3, OTULIN, PANX1, PARP1, PGAM5, PLA2G4A, PLK1, PPIA, PPID, PYCARD, RBCK1, RIGI, RIPK1, RIPK3, RNF31, SHARPIN, SIRT1, SIRT2, SIRT3, SLC39A7, SMPD1, SPATA2, SQSTM1, STAT1, STAT2, STAT3, STAT4, STAT5A, STAT5B, STAT6, STUB1, TARDBP, TERT, TICAM1, TICAM2, TLR3, TLR4, TNF, TNFAIP3, TNFRSF10A, TNFRSF10B, TNFRSF1A, TNFRSF1B, TNFRSF21, TNFSF10, TRADD, TRAF2, TRAF5, TRIM11, TRPM7, TSC1, TYK2, USP21, USP22, VDAC1, VDAC2, VDAC3, VPS4A, XIAP, ZBP1
Column: 40364_2026_1049_MOESM5_ESM.xlsx-Table_S1-Unnamed_4

Genes (19): ATP7A, ATP7B, CDKN2A, DBT, DLAT, DLD, DLST, FDX1, GCSH, GLS, LIAS, LIPT1, LIPT2, MTF1, NFE2L2, NLRP3, PDHA1, PDHB, SLC31A1
Column: 40364_2026_1049_MOESM5_ESM.xlsx-Table_S1-Unnamed_5

Genes (26): ADPRS, AIFM1, AIMP2, CAST, CUL4A, DCAF10, DDB1, DIABLO, ESR1, ESR2, FEN1, GPX4, HSPA1A, MAPK8, MCL1, MIF, NAMPT, OGG1, OTUD1, PARP1, PTEN, RAB33A, RIPK1, RNF146, SQSTM1, TOMM20
Column: 40364_2026_1049_MOESM5_ESM.xlsx-Table_S1-Unnamed_6

Genes (21): ATG5, ATG7, BECN1, CDC42, CDH1, CTNNA1, CYBB, DIAPH1, EZR, GZMB, LPAR2, MAP1LC3A, MRTFA, MTOR, MYH14, RHOA, RNF146, RUBCN, TNFSF10, TP53, UVRAG
Column: 40364_2026_1049_MOESM5_ESM.xlsx-Table_S1-Unnamed_7

Genes (9): CAMP, ELANE, LGALS3, MIA, MMP1, MPO, PADI2, PADI4, SLC8A1
Column: 40364_2026_1049_MOESM5_ESM.xlsx-Table_S1-Unnamed_8

Genes (426): ABCA2, ABCB9, ABL1, ABL2, ACLY, ACP2, ACP5, ACTR2, ADGRE2, AGA, AGFG1, AHCY, AHR, AKT1, ALDOA, ALPI, ANXA2, AP1B1, AP1G1, AP1M1, AP1M2, AP1S1, AP1S2, AP1S3, AP3B1, AP3B2, AP3D1, AP3M1, AP3M2, AP3S1, AP3S2, AP4B1, AP4E1, AP4M1, AP4S1, APOD, AQP2, ARF1, ARF4, ARL8B, ARPC2, ARSA, ARSB, ARSG, ASAH1, ATG13, ATG4A, ATG5, ATM, ATP10B, ATP13A2, ATP6AP1, ATP6V0A1, ATP6V0A2, ATP6V0A4, ATP6V0B, ATP6V0C, ATP6V0D1, ATP6V0D2, ATP6V1H, BACE2, BAG3, BCL2L11, BECN1, BLK, BLOC1S1, BLOC1S2, BORCS5, BORCS6, BTK, C1QL3, C9orf72, CACYBP, CALCOCO2, CAPN1, CASP8, CBL, CBLB, CBLL1, CD164, CD1D, CD274, CD300A, CD36, CD63, CD68, CD84, CD86, CDK4, CDK6, CFLAR, CHEK1, CHGA, CLCN7, CLDN5, CLN3, CLN5, CLNK, CLOCK, CLTA, CLTB, CLTC, CLTCL1, CLU, CPLX2, CSNK1A1, CSNK1E, CTNND1, CTNS, CTPS1, CTSA, CTSB, CTSC, CTSD, CTSE, CTSF, CTSG, CTSH, CTSK, CTSL, CTSO, CTSS, CTSV, CTSW, CTSZ, CUL1, DACT1, DAPK1, DDR1, DEF8, DNASE2, DNASE2B, DVL1, EGF, EGFR, EI24, ENTPD4, FASN, FER, FERRY3, FES, FGFR2, FGR, FLCN, FLT1, FOXF1, FOXO3, FTH1, FTL, FUCA1, FYCO1, GAA, GAB2, GABARAP, GABARAPL1, GABARAPL2, GABRA1, GALC, GALNS, GATA2, GBA1, GCC2, GDF15, GGA1, GGA2, GGA3, GLA, GLB1, GM2A, GNPTAB, GNPTG, GNS, GPSM1, GSK3B, GUSB, HCK, HDAC6, HERC4, HEXA, HEXB, HGS, HGSNAT, HIF1A, HK2, HMGB1, HMOX1, HPS6, HSP90AA1, HSP90AB1, HSPA5, HSPA8, HSPB1, HSPG2, HYAL1, IAPP, ICAM1, IDS, IDUA, IFNAR1, IFNAR2, IFNGR1, IGF1R, IGF2R, IKBKB, IL13, IL13RA2, IL1B, IL1R1, IL4, IL4R, IL6, IL6ST, ILKAP, IMPDH2, IRAK1, IRF3, ITGA5, JAK2, KCNB1, KDM7A, KIF1B, KIT, KXD1, LAMC1, LAMP1, LAMP2, LAMP3, LAMTOR1, LAMTOR5, LAPTM4A, LAPTM4B, LAPTM5, LAT, LAT2, LGALS8, LGALS9, LGMN, LIPA, LRRK2, LYN, M6PR, MAEL, MAN2B1, MANBA, MAP1LC3A, MAP1LC3B, MAP1LC3C, MAP3K7, MAP6, MAPK14, MARCHF1, MCL1, MCOLN1, MCOLN2, MCOLN3, MFSD8, MID1, MILR1, MITF, MKRN2, MREG, MRGPRX2, MSTN, MT3, MTOR, MTX1, MYH9, NAGA, NAGLU, NAGPA, NAPSA, NBR1, NCOA4, NDEL1, NEDD4, NEU1, NFKB2, NLRP3, NLRP6, NOTCH3, NPC1, NPC2, NR4A3, NUMB, OFD1, PAICS, PARK7, PARP1, PCM1, PDCD1, PDE1C, PDPK1, PEBP1, PHLPP1, PIK3C3, PIK3CD, PIK3CG, PIP4K2A, PIP4K2B, PIP4P1, PKLR, PKM, PLA2G15, PLA2G3, PLEKHM1, PLEKHM2, PPARG, PPIA, PPT1, PPT2, PRDX1, PRKAA1, PROM1, PSAP, PSAPL1, PTGDR, PTGDS, PTGS2, PTPN11, RAB21, RAB34, RAB3A, RAB5A, RAB7A, RAC2, RB1CC1, RING1, RIPK1, RIPK3, RNF40, RNF41, ROBO3, ROR2, RPS27A, RPS6KA3, RPTOR, RRM1, RUBCNL, S100A13, SBF2, SCARB2, SCFD1, SEC22B, SERPINB3, SGSH, SHC1, SHFL, SIGLEC15, SIRT1, SLC11A1, SLC11A2, SLC17A5, SLC1A5, SLC2A12, SMCR8, SMPD1, SNAP23, SNAPIN, SNX16, SNX4, SORL1, SORT1, SPAG9, SPHK2, SQSTM1, SRC, STING1, STK11, STK4, STUB1, STX5, STX6, STXBP1, STXBP2, SUMF1, SYK, SYTL4, TAB2, TAB3, TCIRG1, TFEB, TGFBR2, TIFAB, TMEM106B, TMEM131L, TNF, TNK2, TP53, TPP1, TRAF2, TRAF6, TRIM21, TRIM25, TRIM28, TRIM69, TRIP13, TSC1, TSC2, TSLIG3A, UBB, UBC, UBE2D1, UBE2D2, UBE2D3, UBE2E1, ULK1, ULK2, UNC13D, VAMP7, VAMP8, VCP, VHL, VPS11, VPS13C, VPS16, VPS18, VPS33A, VPS33B, VPS41, VPS4A, VPS4B, VTN, XIAP, XRCC5, YAP1, ZFYVE16
Column: 40364_2026_1049_MOESM5_ESM.xlsx-Table_S1-Unnamed_9

Genes (9): ACSS2, ATP6V0D1, CA9, CHUK, HMGB1, IKBKB, IKBKG, NFKB1, RELA
Column: 40364_2026_1049_MOESM5_ESM.xlsx-Table_S1-Unnamed_10

Genes (20): AIFM1, AIRE, CASP8, CHCHD4, CUL3, FADD, FLNC, IKBKE, KEAP1, OTUD1, PGAM4, PGAM5, RAD23B, RIPK1, RNF31, SHARPIN, TBK1, TMEM165, TNF, TNFRSF1A
Column: 40364_2026_1049_MOESM5_ESM.xlsx-Table_S1-Unnamed_11

Genes (81): AGER, AKT1, AKT2, ALPL, ATG7, BST1, CD93, CDK6, CEACAM3, CLEC6A, CPPED1, CREB5, CRISPLD2, CSF3, CSF3R, CTSG, CXCL1, CXCL8, CXCR1, CXCR2, CYBB, CYP4F3, DNASE1, DYSF, ELANE, ENTPD4, F3, FCAR, FCGR3B, FPR1, FPR2, G0S2, GSDMD, HMGB1, HPSE, IL17A, IL1B, IL6, IRAK4, ITGAM, ITGB2, KCNJ15, KCNN3, LILRB2, MAPK1, MAPK3, MGAM, MME, MMP9, MPO, MTOR, MYD88, NOX1, NOX3, NOX4, PADI4, PDE4B, PIK3CA, PLA2G7, PRKCA, PRKCB, PRKCZ, PRTN3, PTAFR, RIPK1, RIPK3, S100A12, SELP, SELPLG, SIGLEC14, SIGLEC5, SLC22A4, SLC25A37, TECPR2, TGFB1, TLR2, TLR4, TLR7, TLR8, TNF, TNFRSF10C
Column: 40364_2026_1049_MOESM5_ESM.xlsx-Table_S1-Unnamed_12

Genes (34): ATG5, BAX, CALR, CASP1, CASP8, CD4, CD8A, CD8B, CXCR3, EIF2AK3, ENTPD1, FOXP3, HMGB1, HSP90AA1, IFNA1, IFNB1, IFNG, IFNGR1, IL10, IL17A, IL17RA, IL1B, IL1R1, IL6, LY96, MYD88, NLRP3, NT5E, P2RX7, PDIA3, PIK3CA, PRF1, TLR4, TNF
Column: 40364_2026_1049_MOESM5_ESM.xlsx-Table_S1-Unnamed_13

Genes (420): ABHD2, ABHD4, ABL1, ACP1, ACTG1, ADAMTSL1, ADCY10, AFAP1L1, AFP, AKT1, AKT2, AKT3, ANGPTL2, ANGPTL4, ANKRD13C, ANXA2, ANXA5, APOBEC3G, AR, ARHGDIA, ARHGDIB, ARHGEF7, ATF2, ATF4, BAD, BAG1, BAG4, BAK1, BAX, BCAR1, BCL2, BCL2L1, BCL2L11, BCL2L15, BCL2L2, BDNF, BID, BIN1, BIRC3, BIRC5, BMF, BMP6, BNIP3, BNIP3L, BRAF, BRCA2, BRMS1, BSG, BST2, BUB1, BUB3, CALR, CASP10, CASP2, CASP3, CASP6, CASP8, CASP9, CAV1, CBL, CCAR2, CCDC178, CCDC80, CCN1, CCN2, CCN6, CCND1, CCR7, CD151, CD24, CD36, CD44, CD63, CDC25C, CDC42, CDCP1, CDH1, CDH2, CDH3, CDK1, CDK11A, CDK11B, CDKN1A, CDKN1B, CDKN2A, CDKN3, CEACAM1, CEACAM3, CEACAM4, CEACAM5, CEACAM6, CEACAM8, CEBPB, CEMIP, CFLAR, CHEK2, CLDN1, CLU, COL13A1, COL4A2, CPEB2, CPT1A, CRABP2, CRYAB, CRYBA1, CSK, CSNK2A1, CSPG4, CTBP1, CTNNA1, CTNNB1, CTNND1, CTTN, CXCL12, CXCL8, CXCR4, CYCS, DAP3, DAPK1, DAPK2, DLG1, DOCK1, DYNLL2, E2F1, EDA2R, EDAR, EDIL3, EEF1A1, EEF2K, EGF, EGFR, EHMT2, EIF2AK3, ELANE, ELK1, ENDOG, EPHA2, EPHB6, ERBB2, ETV4, EZH2, EZR, F10, F3, FADD, FAS, FASLG, FASN, FBLIM1, FER, FGF2, FN1, FOXA1, FOXC2, FOXO3, GDF2, GKN1, GLI2, GLO1, GLUD1, GNE, GRHL2, GSK3B, HAVCR2, HGF, HIF1A, HK2, HMCN1, HMGA1, HMOX1, HRAS, HRC, HSP90B1, HSPB1, HTRA1, ID2, IFI27, IGF1, IGF1R, IKBKG, IL17A, IL1RAP, IL6, ILK, INHBB, IQGAP1, IRF6, ITGA2, ITGA3, ITGA4, ITGA5, ITGA6, ITGA8, ITGAV, ITGB1, ITGB3, ITGB4, ITGB5, ITPRIP, JUP, KDM3A, KDR, KL, KLF12, KRAS, KRT14, LAMA3, LAMB3, LAMC2, LATS1, LDHA, LGALS1, LGALS3, LMO3, LPAR1, LRP1, LTB4R2, LTF, MAD2L1, MAOA, MAP2K1, MAP2K2, MAP3K1, MAP3K7, MAPK1, MAPK11, MAPK3, MAPK8, MAVS, MCL1, MDM2, MEGF11, MET, MGAT5, MMP11, MMP13, MMP2, MMP9, MNX1, MSLN, MTA1, MTDH, MTOR, MUC1, MYBBP1A, MYC, MYH9, MYO5A, NAT1, NDRG1, NFE2L2, NGF, NOTCH1, NOTCH3, NOX4, NQO1, NRAS, NTF3, NTRK1, NTRK2, NTRK3, OCLN, OGT, OLFM3, ONECUT1, PAK1, PAK2, PAK3, PAK4, PARP1, PBK, PCNA, PDCD4, PDCD6IP, PDGFB, PDGFRB, PDK4, PDPK1, PHLDA2, PIK3C2B, PIK3CA, PIK3CB, PIK3CG, PIK3R1, PIK3R2, PIK3R3, PIN1, PIP5K1C, PITPNC1, PLAT, PLAU, PLAUR, PLG, PLK1, PPARG, PPP1R13B, PPP2CA, PPP2R1A, PPP2R2A, PPP2R2D, PPP2R5A, PRDX4, PRKACA, PRKCA, PRKCI, PRKCQ, PRKD1, PRP4K, PTEN, PTGS2, PTHLH, PTK2, PTK2B, PTK6, PTPN1, PTPN11, PTRH2, PXN, PYCARD, QSOX1, RAC1, RAC3, RACK1, RAD9A, RAF1, RANBP9, RB1, RBFOX2, RBL2, RELA, RHOA, RHOB, RHOC, RHOG, RHOQ, RIPK1, ROCK1, RPS6KA3, RPS6KB1, S100A4, S100A7, SATB1, SCRIB, SDCBP, SEMA7A, SERPINA1, SERPINB1, SERPINE1, SESN1, SESN2, SESN3, SETD2, SFN, SFRP1, SH3GLB1, SHC1, SIK1, SIK2, SIRPA, SIRT1, SIRT3, SIRT6, SKP2, SLC2A1, SLC39A6, SLCO1B3, SMAD4, SMAD7, SMARCE1, SNAI2, SOD2, SP1, SPHK1, SPIB, SPINK1, SPP1, SRC, SRSF3, STAT3, STK11, STK38, TAGLN, TCF7L2, TFDP1, TGFB1, THBS1, TIAM1, TIMP1, TLE1, TLE5, TLN1, TLR3, TNC, TNFRSF10B, TNFRSF12A, TNFRSF1A, TNFSF10, TP53, TP63, TP73, TPM1, TRAF2, TRIM31, TSC2, TSG101, TUBB3, TWIST1, UBE2C, VEGFA, VPS37A, VTN, XAF1, XIAP, YAP1, YWHAZ, ZBTB7A, ZEB1, ZEB2, ZNF304, ZNF32
Column: 40364_2026_1049_MOESM5_ESM.xlsx-Table_S1-Unnamed_14

Paper: PMC13791574 (part 1 of 3)
